Gene lists read by software from the paper's tables and supplementary files (Rummagene). Names were converted to human gene symbols, whatever the organism studied; row order is not kept.

Genes (1684): SYCP3 CCDC40 GPR162 CRYBG2 C6orf58 SEC14L5 KLRG2 FGF8 NTRK2 TBX1 MIXL1 NETO1 HPD PPARGC1A STAB1 NDP GPLD1 MTTP KSR1 STK31 TLL2 ZNF674 SGK1 PDCD6 HOXA7 ZAR1 SCN1A PRB1 KIAA0408 LIPH ADAM28 POU5F1B BCL2L11 GNG2 LRRIQ4 SPNS3 ABCB1 SUN3 OPA3 S100A5 KRTDAP KRT86 MT1H HBA2 CACNB4 CCDC68 APOBR IGFN1 DNAAF8 FBP1 SELENBP1 NTNG1 SLC12A5 ADGRE2 SRRM3 TEX36 C2 ZNF177 CATSPER1 TTBK1 ARMH4 ESRRB PLAAT5 CACNA2D2 SLC15A2 DHRS2 KCTD8 DRC12 CDHR3 KRT12 SPATA17 PAK3 ST6GALNAC1 COX8C SMCO2 SPOCD1 ABCA10 HOPX KLRF1 ZNF208 GCOM1 KCNS3 FLACC1 IGDCC4 TAFA3 INHBC FGF14 PANK1 TPTE2 WDR17 DNAJB13 COL9A3 KCNAB1 HSD11B1 KCNB2 CGNL1 PVRIG DNAI1 ERICH6 SLC39A2 KCNK3 RAPGEF4 GMFG SRPK3 PLBD1 CCDC62 DLX1 PDZD2 COL2A1 UPK2 CCDC88C CCDC30 DNAH9 AIM2 SORBS3 CFD SPMIP6 SOX30 CCDC188 TBC1D10C WIPF3 PHYHIPL FGD4 DEPDC4 GALNT16 CFAP157 PDLIM2 TEX101 STARD6 MYO1G ALOX12 FAM228B MEIOC PRX SSUH2 LRRN1 INKA2 TSKS TRPM3 FCRLB ZMYND12 MYO16 TEX29 ESPN N4BP2L1 ADCY4 OCLN NMNAT3 PSCA WNT11 HEATR4 CGB8 TREM1 TMPRSS5 ADGRL3 CNTNAP2 KRT37 NKD2 OIT3 MLXIPL GPAT2 PDE9A EGLN3 ZNF385D PRPH MYPN DCHS2 CFAP43 TMEM108 PLA2G10 SYCE1 FGF21 TEKT5 USP50 BCL6B VXN ESR1 MTUS2 BCL9 ADHFE1 CLSTN2 MSTN NAV2 PIK3R5 DOC2A RINL GRIN2C KCNN3 ABCC6 NOTCH4 NLRC3 CDKL4 PHACTR1 CCDC169-SOHLH2 TPH1 ATP6V1E2 DMC1 FAM161A DHRS9 TFAP2B POTEF ARHGEF19 MYO3B C5orf46 FLT4 LGI3 LDB3 ZNF695 GIPR ISG20 ARHGDIB STEAP1B NUP210L IL33 OVOL2 SLC14A2 PEAK3 CFAP46 IL13 TRIM9 TRIM36 ATP8B4 ACTA1 ALDH1A2 ACER1 LEKR1 KLHL4 RGL3 MPZ CES1 FAM13C RIBC2 ASIC4 MERTK EFHD1 HUNK ARMS2 ENPP3 CABP1 PNCK SLFNL1 DIO2 KCNJ15 TPPP TMEM150C MGAM MYH14 ADD2 RIPPLY2 MROH7 INHBB AGBL3 ARSL GRIN2A MYLK3 NKAIN3 DZANK1 ATP2A1 ZNF423 FXYD2 MAST1 B3GAT1 APOA1 GFOD1 C9orf153 SKOR1 PIWIL2 KDR NPC1L1 STAC2 GSDMA SCML2 ST8SIA1 DNAH1 WNK3 FAM174B ASB5 FIBCD1 ANKRD1 EPB41L4A ITPKA STPG4 EFR3B GPR68 GABRB3 CALY PRKCG TRAK1 ANKRD24 KCNC3 MED12L ARHGAP6 EFCAB6 GARIN2 SLA2 PATL2 PXDNL SLC27A6 ERC2 CHRFAM7A ABCA4 RHOV MYBPHL USP2 ADGRF3 KLK4 POLR2M GABBR2 GFRA3 FRZB TEX12 CDH10 SLC17A9 NOSTRIN NKPD1 NEK5 AMY1C HOXA10 PTX4 SHOC1 SETBP1 ARHGEF33 MMP25 CFAP52 LY6G6C GRK4 TMEM176B TBX4 GUCA1A NAGS PARD6B TTPA ZSCAN5C SKAP1 FGF17 CRACD CDH19 ANK3 BRINP2 CRYGN HRH2 FBXW10 DPYS PPP1R36 IL36B LBX1 PIGC S100A1 CRB1 TMEM232 CYP4F22 AK9 CCDC160 CSPP1 GRIN1 CUBN PLIN4 APOH ACAP1 SULT1B1 HRC AFP RHBDL3 ZDHHC19 CIPC RAPGEF5 SMPD3 PRAM1 PPFIBP2 FGFR2 NINJ2 KRT13 KLHL38 ZBTB20 KALRN DCST2 PLCB2 NOXO1 TMEM100 PRUNE2 DLG2 B4GALNT3 FAM149A AUTS2 POLN LAMB4 AKAP6 CPLX1 PRB2 ALKAL1 SYT16 TECTA SLAMF9 C1orf141 MUC20 CCDC73 TMEM239 DPF3 SPMAP2 GALNT8 GPR143 TAFA2 SPATA22 ADAMTSL3 BTG4 CCNB3 SNCAIP IL37 NUP210 CLCNKB BCL2A1 PFKFB1 SOX6 EDEM2 PHKG1 CRACR2B TMEM240 IL34 HAPLN2 NDUFS2 RUBCNL NOD2 DLEC1 LMTK1 GOLGA8K GPT LGALS3 AGAP3 ITGB3BP CD180 AK7 SOHLH2 LPAR5 ST8SIA6 CHRNA9 CARMIL2 LTC4S MAP7D2 LRRC63 ARID3C LTB LCN12 GUCY1A1 WFDC10B PPFIA3 UGT1A6 NHSL2 PLXNC1 KIF9 NIM1K PGAM2 SLC7A7 ST8SIA4 MARCO GALNT9 EYA1 SHISA2 STXBP6 AP3B2 CACNA1B CHST8 ZNF98 CGB2 RASA4 RNF182 NDUFC2-KCTD14 DRC5 WT1 BTBD16 EPHX4 PSG6 HECW1 CALCB GPR4 STK32A RUBCN UGT1A7 RAB17 BNIPL PEX5L SLC13A5 ABHD1 MUC12 PRSS35 RAB11FIP4 HCLS1 STBD1 MCF2L2 MACROD2 FAM78B NEK10 RNF220 SPINK5 RIMS2 MAP4K1 PLEKHA7 RHCE FGF18 ZYG11A CYP2W1 WNT4 ZNF705A CLDN4 DIRAS3 C2CD4D RAET1L DNAJC12 E2F2 CDH23 NLRP14 TSPAN7 AKR1C4 DGKG CATSPER3 DMD SALL1 AMPD3 CDCP2 CCDC110 PRIMA1 NIBAN3 SH3BP2 AMN ANO7 HES7 LAPTM5 RADIL DNAJA4 SEPTIN9 AWAT2 DNAH6 ALKAL2 CORIN PLCXD2 OR2L13 F5 CCDC150 DENND1C EML5 MUC13 RANBP17 ENTREP2 CLPSL2 SLFN13 ACAN TRPV3 HOXC6 C11orf65 TDRD10 AIFM3 TP53TG5 PTPRH LST1 BARD1 DNAH10 DMBX1 LVRN LYPD1 PAX9 ST8SIA2 SLC6A13 MMP8 SLC7A9 TTC16 LMO1 SIGIRR LRMDA BAIAP2L2 ACSL5 CITED1 PHYHIP RBM46 PLAAT2 FRMD4A KCNH4 ADAMTS14 RENBP ECRG4 AKAP19 GRM2 DNAI7 INTU TMEM74 IMPG2 CD200R1 ABLIM2 SEC14L6 CHODL ATP8A1 ITPRIPL1 PTPN20 SERPINA3 GHR CIMAP1D GRAP ATP8A2 CFAP91 TTC39A NRXN2 PLA2G1B FAAP20 RNF32 GVQW3 WBP2NL WDR97 PDZD4 TACC1 MYRF SLC11A1 ELOVL2 RNF157 ARMH1 GPC2 TTLL9 CRYBB2 TESC TMEM71 MSANTD1 ABI3 COL14A1 CIMIP6 CACNA2D3 MYCT1 PDE2A PKNOX2 GARIN1B VSIG2 GATM SLC15A1 RASGEF1B SLC26A7 IL1R2 OPCML TRIM54 SHANK3 EGF HVCN1 CYP1A1 NRXN3 CAPN12 LGALS9C GREB1 PAEP PSG2 SHISAL2A GATA2 IGF2BP1 COLGALT2 SH3GL2 STX3 ZC2HC1C DYNLT2 LBX2 SHISA9 APC2 RSPH10B2 NMBR FAM184B SLC4A8 MMP10 CASS4 CTRC DNAAF3 CACNA1G ZBTB42 CCDC144A GIPC2 NCKAP5 MALRD1 DOCK8 ESYT3 FHAD1 IGF2BP3 GPD2 LRRC43 IGSF6 FBXL13 STKLD1 FBXO43 NMNAT2 P2RY6 KCNK12 ACBD7 OTOA ZNF608 ADH4 COL9A2 POPDC2 KRT33A MYH15 CREB5 SERPINC1 BLNK DNAH5 SETDB2 BEND5 CD4 SCARF1 C1QL3 RNF150 PKD1L1 BACH2 HAPLN4 STARD8 TTLL13 IL2RG GLB1L2 DGKZ RORB FNDC8 CASP9 ARMC2 HTRA3 PLA2G5 DISP3 KRT33B SLC1A3 DNAJC5B EPO ADAM22 KRT222 LRGUK GSTM5 PON1 IFI44L KBTBD11 TCP10L CCK SAXO1 PCSK6 NECAB2 GSTA2 MPIG6B NPIPB8 HSH2D LGALS9 KLHL41 HMSD TNNI1 SHBG RASAL3 MECOM FNDC5 PLD1 SCAI ACHE TM6SF2 AMY1B CFAP144 KCNH8 NPAS4 TMEM132B PYHIN1 MMP23B FXYD6 CEP152 KLHL32 DOCK3 AMDHD1 ZNF736 STK32C SEMA6C MYOZ3 AMZ1 GHRL NAV1 GABRR2 KLKB1 CFAP299 NELL2 DGKI CDH18 GPR19 ENO4 CD177 HFM1 PSG9 CYP2E1 CFAP54 RAB44 GAS2 SGSM1 CPVL MORN5 PDE6G VCX3B TSPOAP1 ECM2 PRDM16 NTM TGM5 ANXA10 CACNA1D CAMK2A TLCD4 HDAC4 CD163L1 USP6 PDZK1 LHX4 ZNF525 UGT2B7 F12 TMOD1 SLC24A4 PDE6A SLIT1 ESAM TNFSF14 RIPOR2 B3GNT7 CMPK2 LYZ TNNC1 CDHR2 C11orf52 TAF7L CFAP251 ATP13A4 TMEM145 KRT27 NRG4 ATP2A3 IL4I1 MARCHF10 VWCE SYCE1L AMPH SDR9C7 FBXO16 FGR TLR9 TDRD9 ZNF442 HRH4 CYP3A5 NALCN FAM3B ABCB4 PODXL RGS5 OGDH PPP2R2C TAMALIN ZBTB35 KIF26A FXYD4 HLA-DRA BCOR CDH15 ZSWIM5 PLEK SLC30A3 DNAH7 DNAAF11 IQUB SLC19A3 SACK1E DPY19L2 PEG3 SLC13A4 CAGE1 HGFAC CFAP61 EFCAB13 CD36 BEGAIN NAIP PDE1B SLC2A5 RSRC1 RTN1 ITGA9 LRRC8B AKR1B15 MYOZ1 PRTG EGFL6 FAM194C FAAH2 SOX8 DCST1 MEIG1 NKAIN1 ADAMTS19 ZNF567 FSIP2 KEL LRP1B CCDC154 OTUD7A KIAA0319 AMY2A PMFBP1 FAM180B RAD51B CATSPERE DLL3 CYP2C8 MYRFL PAPLN ARMCX4 BAALC GNAO1 ADAM32 DHDH NFATC2 IL17B ZDHHC11 RBM11 TG AGBL2 GOLGA8R RUSC1 FGFR4 CGB5 TCN1 CLUL1 PRSS36 PABIR3 ASRGL1 MYO1A ZNF572 BEST3 LSP1 CCNI2 ABCC11 LRRC75A ASTN2 MAP3K15 FCHO1 SPATA12 BANK1 PIK3AP1 PDE3B TMPRSS7 CD27 TEX9 GLCCI1 GLDC CCDC116 JPH4 ADCY10 ATP6V0A4 CYP21A2 STAR RASGEF1A FAM184A PEAR1 AHSG FGG TM4SF19 MYL7 IL21R CHADL UNC13A C7orf57 CIMIP2A PCDH9 PIPOX GTF2H2 TEX14 GPR158 ASB2 CSF1R ELF3 MUC19 VWA3A RP1 MFSD6 BAIAP3 SLC26A4 ALDH8A1 DNAAF1 DAW1 RYR1 CYP4F3 LAMP3 RUNDC3B ZNF726 UNC5A DNAH2 MSI1 CDHR4 ZNF541 C1orf185 SPTB DES COL6A6 TOX2 DNAJC22 ATP1A2 FOXO6 NEB ANK1 PIF1 MANSC4 ACSL6 HHIPL2 POLE2 ZFHX2 SNAP91 SIGLEC15 STRA6 KNDC1 WNK2 SPTBN4 ANKRD7 CLEC18B FER1L6 IL17D SCN5A TULP2 CIDEC LRRC74B RBM44 PDE4B ECSCR CALHM4 LCNL1 CES3 DMBT1 HID1 RORA KCNQ4 UBE2U ADORA2A NFAM1 EAF2 CFAP210 PSORS1C2 PHF19 BMP8B TRIM73 ALB PHLDB1 CCDC181 POTEE KIRREL2 CCDC88B HYDIN ACTN2 PRKCE MCF2 TACC2 SPATA20 RNFT2 ADGRG2 WDPCP PWWP3B NHLRC4 POU2F3 SLC34A3 SLC7A2 TMEM179 SERINC4 BEST2 ELMO1 MYL2 RASGRP1 MPP2 FRMD6 SP140 GRAMD1C STRC CAMTA1 RIMKLA C3orf52 CNTD1 SCAMP5 CPAMD8 VSIG10L SH3YL1 STK33 ATP6V0D2 DPF1 AXDND1 CFAP77 ADAMTS17 CXXC4 SPEM1 CABP7 RTL9 DLGAP3 EFCAB5 FAAH PNLDC1 FETUB DTX1 SPATA32 FAM47E PDE11A VWF ACVR1C ASIC2 TNFRSF4 SEMA6A LNX1 PM20D1 HSD17B13 RASGRF1 UPB1 CPA5 SLC48A1 CLEC18A AMY1A MMP11 SYCP2 PRR35 WNT16 RAD9B TMEM163 TCF12 TNNI3K CNTFR OVCH1 IGSF9B TRIML2 ABCD2 PRR36 CACNG4 CNGA3 LONRF3 TMEM156 SLC17A7 SCIN CHI3L2 CCDC158 ALDH3A1 TNFRSF1B RUMY2 SORBS2 CSGALNACT1 SHF MATN4 RASGRP2 ALPP TIAM2 OARD1 TBC1D26 RGS3 CD96 UCP1 TAGAP MKLN1 MEGF11 HBG2 MYRIP NBEA CCDC13 PILRA TMEM178A GPR160 CYP3A7 FLG CALHM6 KIF5C C1orf159 H2BW2 VCAM1 CBR4 ZPLD1 ZGRF1 DNAH14 TDRD12 CYP3A4 MAML3 MICB IL20RA NNAT BCL2L15 SNCB MYCBPAP SLCO5A1 CEND1 KCNQ1 ALPK1 COLQ TEC SCNN1D AZU1 BAAT TSPAN19 MSH4 FXYD7 TMEM92 MTCL3 CLEC18C HAS1 TNNI3 AANAT IL1RAPL1 KLRG1 ICAM2 TM6SF1 FABP4 ACSM3 HAL DUOX2 DAB2IP ANKDD1B NECTIN4 PRAMEF1 PSD CDKL1 RGMA GRM4 CD44 KRTCAP3 ZNF232 POU2F2 RGPD2 ARK2C LEF1 XIRP2 REN CIITA TPRG1 CYB5R2 FAM107B THSD7B NEK11 BICDL2 IHH SERPINF2 SAXO5 AQP9 SLC25A21 SLC26A1 KRT10 KCTD4 XKR9 HTRA4 FAM228A CHRDL2 MROH2A TRPA1 PADI1 KRT4 NXNL2 KIAA1755 IL10RA EFCAB12 LINGO1 KCNH3 CDK15 PLEKHB1 WAS PALD1 GCKR SSPN PON3 MMP13 SLC39A5 WHRN ASPG LCN1 MAK PYGM MEI1 BFSP1 SLC35F1 SPAG17 HKDC1 ARL17A ZNF707 EFCAB11 SPATA4 XKRX GASK1A RNF224 HAUS7 TRPM6 PRR29 ELMOD1 ADGRF5 MATN1 RERGL GUCY2D TSPAN18 NCF1 PLXDC1 PYY BCL11A IRGM THSD1 CRYM LYPD6B FSD2 NPAS1 ARHGDIG CXorf58 ABCA3 CHRM3 FOXL2NB TMEM61 GAB3 GDA MAPK10 PXT1 TNIP3 FGF12 RXFP1 PTH1R PGBD5 LEMD1 CCDC171 ASB12 PHACTR3 RGS14 EFNA2 TMEM266 MYO15A PIERCE1 MYOM2 CELF5 EFHB RGS9 CCNP SAMD13 IFI16 SHANK2 LPL WFDC1 NUTM2A SLC25A41 DYNLRB2 DRAXIN SPEF2 HLF RAP1GAP F8 KCNN1 LGALS4 RSPO4 CCSER1 KLF15 ULK4 PROC TACR2 PITX3 TOGARAM2 C8orf34 PRDM6 TNNT2 GOPC ALPK3 GIP PRKCH REEP1 PLCH1 ST6GALNAC3 RIC3 ARHGAP32 MIOX DRICH1 ZSCAN4 LBP CARMIL3 SSC4D CHRNB2 TRIM74 LRRC69 RASGRP3 ANKRD22 ABCG1 ECEL1 CSMD3 KIF6 PDE4C STPG2 MROH8 SERHL2 UQCC6 MYOM3 PPIL6 DYNC1I1 IL23A MACC1 VASH2 MYOM1 ATF6B TCAF2 TCP11L2 PIWIL4 NPY1R C5AR1 CCL28 RIMS1 PLAC8 OSGIN2 DRC2 CNIH3 GZMH SPOCK2 PGM5 PACSIN1 MYO1F LAMA2 MYL4 IQCH SPNS2 STOX2 ZNF263 NTRK1 CATSPERT DRC10 CHRNA7 MYLK2 SLC9B1 ZNF132 ACKR2 CYP46A1 NUDT13 TTC23L STAG3 ATRNL1 RASA4B TMEM229B MDH1B USP51 PPP2R2B PTK6 ZC2HC1B ASXL3 GALNT13 JAKMIP3 LSMEM2 KIF21B TAS1R3 CARD14 ARHGAP9 RAB4B GOLGA8M STX1B GTF2IRD2 ZNF667 TBC1D32 THBS4 GOLGA8J CCDC148 C16orf96 TTC34 RAD21L1 TPPP3 MEIOB SH2D6 FYB2 ZNF273 VIT IP6K3 MYB ESR2 MAPK15 INSC ANKK1 EGR4 UNC79 LRRIQ1 ZC3H12D BBOX1 CPNE4 SYTL5 EPHB1 ADCY1 NPR1 KLRK1 CGN PPY EPM2A CNGB1 C19orf81 CPSF4L LCA5L WDR86 CPNE5 HSD17B6 RGPD3 ERG C1QTNF4 C2CD4C AQP1 SOST SHE THRB FAM186B RSPH14 RAG1 MYH11 SULT2B1 RRH C3orf18 ARRB1 ITGA2B TPK1 OVOL3 ADAM20 RNF183 FAM110D TOMM20L FRMD3 OOEP FAM124A LMO2 NKD1 KCNS2 SLC7A14 PRCD FBXO39 ENPP6 MNMIP1 PADI2 ODAD1 MAMSTR MCMDC2 ZNF732 KCNK4 PAX3 PCP2 GPD1 FIP1L1 CATSPERG PRRT4 RASSF4 SYNPO MTUS1 PRKAR1B TYRP1 CARNS1 LRRIQ3 SYNGR4 NPIPB7 PF4V1 MEOX1 SCG3 ISL1 VSIG8 SALL4 COL11A2 ENKUR TLDC2 CHD5 RGPD1 CFAP161 GLYATL1 FGF1 ODAD2 CFHR3 CAMK2B PIP5K1B ANKRD2 CHRNE EFNA5 FAM81A MCTP1 DISC1 C6orf52 ATP6V1B1 ANO2 SOAT2 CCDC183 SLCO4A1 JAKMIP2 TXLNB TUBB4A TEKT2 BRSK2 MORN1 DRC1 USP44 PXYLP1 ADGRB1 YPEL4 ZNF705D RHOBTB2 ZFAND1 GARNL3 DNAI4 RPTN CA3 KRT32 C16orf89 COBLL1 TRAPPC3L GP6 ACP5 IQSEC3 DAPK2 MPP4 PLPPR1 FAM227B SLC2A4 NFE2 LAMC3 DUOXA1 PLEKHD1 C12orf60 MGAT5B MX2 COL23A1 SORBS1 F2 COBL ZNF573 ARHGAP19 EMID1 CCDC3 PSD2 HDAC9 ADCY5 ISLR2 SLC3A1 DNAH11 POTEJ ADGRE1 ZFP2 ACE2 KCNS1 CDC20B ANKRD31 OPN1SW NDRG4 C1QTNF12 GRK7 SLC8A2 KLHL31 AGAP2 UNC5CL C10orf67 CYP26C1 ACSBG1 WNT10B GRHL1 SPMIP5 MYH7B NT5C1A RSAD2 SLC38A11 WFDC3 CDH26 DOCK2 SMIM5 ROPN1L EDNRB HGD KYNU ATP8B3 SLC28A3 LPAR6 HAP1 ZG16B CAPN14 SGK2 KLHL3 LRRN4 ADORA1 DAPL1 REM1 PDE4D FTCD PEBP4 CCDC81 HHAT PLB1 ZNF491 OGDHL NPNT NRG2 CPNE9 MAMLD1 IGFBPL1 SDK1 TRIM55 PLAC1 STEAP4 NXPE2 SLC2A11 TNFRSF11A CCDC170 PRR9 IL16 ACRBP PPP1R1C TBXAS1
Column: ncomms7351-s4.xlsx-vHMEC_vs_fibr-ID

Genes (1692): C5AR1 SLC13A5 IGFN1 EFHD1 ZNF442 GPR68 COL9A2 CGB5 TBX4 ZAR1 TTC34 INHBB ACSL6 ANKRD1 SORBS1 MTUS2 HHIPL2 ADAM32 KIF6 MPIG6B CCDC169-SOHLH2 PRR9 MARCO HOXA7 SLC25A41 SLC26A1 PSG6 PLCB2 ASIC4 LGALS9 EFR3B SDK1 ELOVL2 TCAF2 KCNH3 WT1 PDE2A SLC7A9 ANXA10 CHRNE MLXIPL PRB1 NOXO1 GTF2H2 CPVL GALNT9 ASB12 BCL2L11 RUBCNL LCA5L CACNA1G MAMLD1 TOMM20L DENND1C NPAS1 SLC39A5 MEGF11 RYR1 LPAR6 TECTA CDH26 DRC5 LRGUK RGS5 CCDC144A EXOC3L2 CCDC181 F2 TAS1R3 BEST3 ERICH6 ADGRB1 PSCA CD4 ZNF208 SLC48A1 NEK11 ADAM28 ROPN1L RNF157 AMPH CACNA2D2 RGPD2 ZFHX2 ICAM2 MYO1G DAPL1 RHCE IGF2BP3 SPNS3 MYOM1 BRINP2 TEX12 TMEM92 CCDC81 RNF183 CCDC110 WNT11 RBM11 PDE6G CFHR3 SHE ARHGEF19 PWWP3B WDR17 CATSPERT DOCK8 NCF1 N4BP2L1 PPARGC1A FLG MFSD6 GNAO1 TNFRSF1B CSPP1 PEX5L ITPKA PRKAR1B SNAP91 EGFL6 CPLX1 SLFN13 PDCD6 NTRK2 CALCB SRRM3 PDZD2 PLA2G5 VTN FAM149A CCDC13 CARMIL3 LBX1 DES TMEM176B CALHM6 TBC1D32 CFD SCAMP5 DMBX1 PTX4 ARSL GABBR2 RAPGEF5 SERINC4 CABP1 BEST2 TIAM2 CFAP46 PLA2G1B FIP1L1 NDRG4 NUP210 PTPRH PRCD SNCB CYP1A1 GARIN1B ACRBP AKR1B15 ZPLD1 PDE1B SYTL5 ENO4 GMFG RIPPLY2 LRP1B ALKAL1 CGB2 RNF224 CGB1 LRRN1 KLKB1 S100A5 CPNE5 STRA6 SLC15A2 IGDCC4 STARD6 FSD2 STAC2 LRRC8B KNDC1 SHANK3 GSTM5 PIK3R5 POLN EFNA2 CCDC170 IL1R2 DMC1 TMPRSS7 ARMS2 NR2E3 RXFP1 PRSS36 TMEM240 NECTIN4 FXYD1 ABI3 FOXL2NB CASP9 HRH2 TMEM150C TCP11L2 FGF17 MAMSTR TTC16 OPN1SW HLA-DRA TNFRSF4 ST8SIA2 MYOZ1 NFE2 SLC17A7 TEX14 MATN4 PARD6B COX8C OGDH MORN1 FGF12 ENTREP2 CNTD1 SERPINA3 ACSL5 DGKG TSKS ABCD2 FBXO39 C11orf65 CD27 CYB5R2 TESC SCAI CCDC148 NHLRC4 VSIG2 HYDIN NLRP14 ADAM22 PLXNC1 C9orf153 P2RY6 LAPTM5 NT5C1A GARNL3 EGR4 USP51 BAALC CCDC160 STOX2 PAK3 WHRN FCGBP SEC14L5 CDHR3 TBXAS1 GATM KLK4 STK31 CD36 MYL4 TNNC1 WDR86 NDUFC2-KCTD14 PRKCE SP140 LEKR1 SLC19A3 STPG2 FCRLB PSD ACER1 TMEM61 DLGAP3 BMP8B HID1 ECSCR SETBP1 STBD1 IGFBPL1 TXLNB TRIM54 NMNAT3 C16orf89 SH2D6 NUTM2A RAPGEF4 ABCG1 XKRX COL23A1 GALNT16 GASK1A TMEM71 PPP1R36 PRDM6 MTUS1 TCF12 DRAXIN COLQ PTK6 TMEM229B BCL11A THRB ZSCAN5C ACAP1 SULT1B1 POPDC2 CLUL1 H2BW2 CCDC171 NRXN2 CITED1 LST1 FAM81A PHACTR3 SLC2A11 ZNF177 SCG3 CYP26C1 RBM46 KRT27 SIGIRR LIPH ADH4 C3orf52 PLCH1 MCF2 KRT37 IQUB GABRQ TTLL13 TPPP3 GPR162 TNNI1 AWAT2 VSIG10L LAMP3 SHISA2 CPNE4 TTC23L AQP9 IGF2BP1 RASGRP1 MUC12 RNF32 LAMA2 BCL2L15 ZNF385D ABCB1 B4GALNT3 ZNF667 RAD51B CSGALNACT1 STKLD1 TACC1 GNG2 CSF1R PDE4D CLCNKB MUC19 ESR1 CPAMD8 EDEM2 CARNS1 IL4I1 FGR RADIL TNIP3 IL10RA AFP CFAP54 EAF2 RASGRP3 FAM174B PYHIN1 EPHX4 SUN3 SACK1E ARMH1 KRT12 HFM1 NRG4 TPTE2 FAM184B WIPF3 ESPN NOTCH4 FGD4 HAL NKD1 ODAD2 GLYATL1 CARD14 SYNGR4 IRGM DPY19L2 ZC2HC1B MMP25 KIF9 FETUB LGI3 DNAI1 CAMTA1 GAS2 ANKRD7 RUNDC3B SLC3A1 ALPP CFAP157 PIP5K1B ALOX12 CBR4 DIO2 GFOD1 CDHR4 RNF182 MAP7D2 IQSEC3 NEK10 BANK1 KRT13 TMEM74 CCDC40 FBXO16 SCN1A VWA3A ERC2 LRRIQ4 PPP2R2C TLDC2 TNNI3 CHST8 CYP21A2 CLEC18C GRAMD1C NMNAT2 XIRP2 TSPOAP1 RASGEF1B MAK KIF5C ACHE CORIN PSD2 KCTD4 CACNG4 TTPA GATA2 CFAP144 TM6SF1 EFNA5 MTCL3 KCNN1 OGDHL CRACD KCNS1 WDPCP CDH15 GARIN2 MATN1 MAPK10 CRACR2B KDR SGK2 MYH11 ANKRD2 ZNF727 USP44 ACSM3 CXorf58 HRC GOLGA6L10 CGN MYRFL LGALS4 FAM186B SLFNL1 ZFAND1 WNK2 TPH1 TMEM163 KLHL41 EML5 MIOX WFDC10B WBP2NL EFCAB13 FAM184A EPPK1 ZNF263 PPFIBP2 MYOZ3 MSH4 HCLS1 ARMC2 KRT32 OTOA SOST STK33 EFHB HUNK TPTE TMPRSS5 ZMYND12 SLC6A13 KLRK1 LMTK1 TRAPPC3L ZNF726 CFAP91 PLEKHA7 FRMD3 CES1 FAM3B BAIAP3 EGF MIA GIP PRKCH DUOX2 HAUS7 SLAMF9 TAMALIN KSR1 MCF2L2 CCNB3 OARD1 NBEA DRC1 CRYBG2 PAEP PLB1 RAD9B CXXC4 ARHGAP32 PANK1 EPHB1 NAGS SYNPO FRRS1L SYCP3 GLCCI1 TEKT2 KCTD8 KLHL31 CCDC73 SHANK2 CABP7 MYO3B ADGRL3 CRYBB2 NUP210L ASAH2B NAV2 CIMAP1D PSG2 SLCO5A1 NOSTRIN SPATA17 VWF HKDC1 ABHD1 SYCE1L SKOR1 PM20D1 CHRNB2 RNFT2 HES7 C3orf18 PHF19 EGLN3 DNAJB13 RGL3 BICDL2 LRRC75A HOXA10 NDP HVCN1 RANBP17 KIAA0319 GPC2 STARD8 C2CD4C B3GNT7 CCDC39 SLC2A5 RSPO4 ATP6V1B1 GIPC2 SLC34A3 SPATA20 PGBD5 RSRC1 KRTDAP MYO15B PDZD4 C1QTNF12 PCDH9 FGF14 ATP6V0A4 PCSK6 NPC1L1 SAMD13 PDE4C EFCAB11 KIF21B TSPAN18 SCIN CRYGN GRAP SLC15A1 LCN12 PEAK3 SHISA9 MMP11 LCNL1 WFDC3 AMY1C ZNF491 NXPE2 TSPAN7 GSDMA MROH2A UNC79 LBX2 MNMIP1 SERPINF2 ZNF674 OVOL2 AKAP6 TRPM6 TLL2 ARHGEF33 LHX4 JPH4 TPPP NFAM1 ARHGDIB MPP2 GALNT13 TAFA3 SIGLEC15 TYRP1 MALRD1 CFAP61 PDE4B SMCO2 NDUFS2 ASPG ACTA1 FXYD6 DNAH14 GAB3 FAM227B E2F2 LRMDA MMP8 CCDC150 STK32A VSIG8 KIAA0408 DRC10 CCDC116 SGK1 DEPDC4 RP1 ZYG11A FABP4 GDA PLIN4 GPLD1 VIT SH3BP2 SLC28A3 MERTK KCNH8 POU2F2 TDRD12 MUC20 OCLN MMP10 CYP4F22 CMPK2 ADAMTS17 ZIM2 MECOM UNC5A TACR2 TRIM73 SHISAL2A RBM44 EDNRB DNAH1 PFKFB1 KLRG1 HPD CGNL1 PDE3B ALPK1 CFAP43 IL37 CYP3A4 IQCH ASXL3 OPA3 LNX1 LDB3 PALD1 ALDH8A1 DAW1 ADAMTS19 MDH1B PATL2 C20orf141 ZNF732 VASH2 DISC1 SMIM5 ASRGL1 SKAP1 CATSPERE KRT86 JAKMIP2 ECM2 B3GAT1 FAM107B SLC30A3 CCNI2 HMSD IGSF9B FYB2 HDAC9 FXYD2 AUTS2 SHOC1 ANK3 ACTN2 FOXO6 KCNB2 PRIMA1 SULT2B1 PIGC KRTCAP3 HAS1 STRC SLC26A7 KCNK3 ZC3H12D C12orf60 SLC24A4 APOBR CHODL FNDC5 GCKR GLDC UPB1 OSGIN2 DPF1 THSD7B DNAH5 ADGRE1 SEMA6C PXYLP1 GLB1L2 ADCY10 KRT222 UNC13A MEI1 ADHFE1 NAIP DNAI4 C11orf52 ARMCX4 ADCY4 AKR1C4 DPYS CDKL4 KLHL3 DGKZ CYP2E1 DLG2 DNAH7 FAAH KCNS3 SYCE1 NPNT SEMA6A MEIG1 PIPOX ISG20 LYPD1 FER1L6 ANO2 SOX8 BCL6B FGG FTCD GFRA3 RASGRP2 RASAL3 GRK7 TMEM266 NKAIN3 ATP8A1 HEATR4 PRDM16 CA3 SYCP2 MIA2 BTBD16 FSIP2 DYNLRB2 C5orf46 ACE2 ANO7 HGD PODXL GPR19 CAPN14 GCOM1 C10orf67 PPFIA3 PADI2 PADI1 ALDH1A2 AGBL2 ADD2 AMY1B F12 KCNQ4 CCNP ZNF232 EFCAB12 MMP13 APC2 MYBPHL CFAP299 LPAR5 SLCO4A1 SALL4 NKPD1 KIF26A CHD5 ATP1A2 COL14A1 PSORS1C2 DLEC1 PIF1 CREB5 RASGRF1 GUCA1A EPO MYRIP NPR1 SLC27A6 CLDN4 PDZK1 CHRDL2 PDE11A OPCML CDCP2 TREM1 PYY XKR9 OTUD7A SLC39A2 NPY1R MSANTD1 C7orf57 OOEP IP6K3 GPT UGT1A7 GALNT8 RGS3 CATSPER3 ADGRG2 SSUH2 CCDC183 SLC14A2 F8 ZNF273 ZC2HC1C CACNA1D MYCT1 ZSWIM5 KLHL4 AGAP3 ZNF705D DCST2 FBXW10 GOLGA8J CLSTN2 NRXN3 CD177 MEIOC RIMKLA LBP MAST1 SLC1A3 CLEC18B FLACC1 ITPRIPL1 CD200R1 FAM161A DNAJA4 CDHR2 F5 PTH1R BAAT CDH19 CNTFR CCDC62 RGMA VCX3B PAX3 DNAAF1 RAB11FIP4 RAD21L1 ATP8B3 PRR29 ZNF541 LINGO1 PPP2R2B CDH23 SALL1 SPMAP2 ZDHHC11 LSMEM2 HOXC6 WFDC1 TNFSF14 DNAJC22 TOX2 ACBD7 ZNF98 MKLN1 CAGE1 LOC102724197 RASA4 DOCK3 SORBS3 GPR158 TM6SF2 ECEL1 KLF15 SDR9C7 PIERCE1 OR2L13 SNCAIP SRPK3 BCL9 IL20RA IHH CALY PLA2G10 CNTNAP2 THSD1 RTL9 PNCK TMEM232 ARID3C IL34 DUOXA1 MUC13 TG CCDC7 PIK3AP1 RIPOR2 ATP6V1E2 DYNC1I1 TEKT5 ARL17A FGFR4 FAAH2 PROC HSD17B6 CYP2W1 TMEM178A TMEM100 CCDC30 ZBTB20 FAM194C LMO2 SPOCD1 DAB2IP COL11A2 SLC7A2 POLE2 MED12L CD44 INKA2 HBA2 MROH8 CYP3A5 TAFA2 GHR DIRAS3 PRRT4 TAF7L TRIM55 ANK1 SOX30 SPATA32 ASIC2 SLC26A4 SPTBN4 KCNC3 UPK2 TTBK1 TPK1 TTC39A REN REM1 ALPK3 CCK PVRIG NXNL2 MYCBPAP CAMK2A MIXL1 AMDHD1 KRT10 CPA5 KRT4 SOHLH2 SLC11A1 RNF220 ARK2C LY6G6C TEX101 LSP1 ANKRD22 C19orf81 NECAB2 ELMO1 RASSF4 TBC1D10C PRAM1 ZNF572 NEK5 IL2RG ASB5 MYH14 ANKRD20A1 PHYHIPL CIMIP6 GRIN2C ZBTB35 STAR CARMIL2 SSPN GPR179 AKAP19 TULP2 EYA1 DNAH10 KCNK12 DNAH2 INTU ZNF132 TLCD4 FAM228A EPM2A FAM47E STK32C NCKAP5 SHBG SLC7A7 HAP1 ARMH4 RINL ADGRE2 TRAK1 FNDC8 BNIPL EMID1 KLHL38 HBG2 CDH10 AGBL3 CIITA LONRF3 FAM180B CLEC18A DPF3 CASS4 SLC25A21 ACP5 POU2F3 KCNH4 ADCY5 GPD2 TAGAP PRAMEF1 LGALS3 MYLK2 TRPM3 HAPLN4 PDE9A CDH18 RNF150 PLAAT2 SPINK5 TMEM132B MYH7B TDRD9 ALDH3A1 RGPD1 POTEF PHKG1 SPMIP6 AMZ1 TLR9 FRMD6 CAMK2B PCP2 TPRG1 PRX KBTBD11 KYNU SLC4A8 NHSL2 ADORA2A PMFBP1 SERHL2 TEC PHLDB1 HGFAC BBOX1 DNAI7 ASTN2 KALRN TBX1 ELMOD1 ENPP3 PNLDC1 STPG4 ZNF573 NEB SETDB2 CYP4F3 RHOBTB2 SLC17A9 NMBR ANKDD1B CFAP77 RTN1 ACVR1C MEIOB STX1B BARD1 C16orf96 DCST1 PLCXD2 CSMD3 TACC2 SLC7A14 DLL3 CFAP210 IGSF6 C8orf34 GPR143 ADGRF3 PACSIN1 C2CD4D ADAMTS14 RDM1 ABCC6 STAB1 NNAT MYLK3 IMPG2 TMEM156 SLIT1 RASGEF1A CCDC88C TEX29 SCNN1D NRG2 CELF5 PABIR3 WNK3 MACC1 WNT16 OVCH1 SPATA4 MYO16 PPP1R1C AIM2 RSPH10B2 AZU1 ESYT3 LAMC3 BRSK2 CACNA2D3 FXYD4 RAG1 SPMIP5 TP53TG5 COL9A3 HSD17B13 CYP2C8 FAM78B PDE6A ARRB1 ADAM20 NUDT13 ENKUR PRUNE2 TGM5 MCTP1 MEOX1 CCSER1 LYZ DNAAF8 CDK15 COBL HDAC4 CYP3A7 ACAN CD180 TDRD10 IL23A IL1RAPL1 SOX6 ESAM SYT16 PIWIL4 DRC2 HLF KLHL32 JAKMIP3 KCNN3 MYL7 COL6A6 TNFRSF11A FBXO43 GPR160 PLEKHD1 PLAC8 PIWIL2 LRRC63 DRC12 KCNQ1 KRT33B CACNA1B IL17B CCL28 PXT1 TMEM145 IL16 C1QL3 APOH NAV1 ODAD1 TUBB4A PON1 CHRFAM7A PGM5 DHRS9 S100A1 NPAS4 CNIH3 ATP8B4 COL2A1 FHAD1 ANKRD24 AQP1 RSPH14 PLAC1 DHDH ADCY1 CRB1 LRRC69 HHAT DCDC1 CUBN RAET1L UGT2B7 BEGAIN MAP3K15 RIC3 ERG ZDHHC19 THBS4 PRKCG RGS14 TM4SF19 RAB44 HSH2D SEC14L6 AIFM3 WAS MYH15 IL21R CCDC3 AK7 FPGT-TNNI3K HECW1 ISLR2 PRB2 RERGL ZNF608 KCNS2 SH3YL1 TMOD1 WNT10B FCHO1 ATF6B SLC13A4 RORA PILRA DCHS2 CFAP251 KLRG2 CIDEC CATSPERG PAPLN C2 SPOCK2 TNNT2 CCDC88B VWCE SPEF2 TBC1D26 MICB PPY SLC9B1 MAPK15 CIPC ARHGAP6 TFAP2B RRH CC2D2B UCP1 SLC2A4 TRIM36 ATP6V0D2 RGPD3 HTRA3 TOGARAM2 BAIAP2L2 GPAT2 DHRS2 SAXO1 RORB SLC35F1 BEND5 MYO15A MCMDC2 SOAT2 PEBP4 ATP2A1 ABLIM2 ST6GALNAC3 COLGALT2 TMEM108 INSC OIT3 FGFR2 PITX3 SCARF1 DNAAF3 SSC4D LTC4S DOC2A ZGRF1 LYPD6B STXBP6 MROH7 USP2 PHACTR1 CALHM4 GRM4 FXYD7 CDC20B POU5F1B NPIPB7 MAP4K1 UNC5CL TCN1 PKD1L1 MORN5 USP6 CD96 TTLL9 PF4V1 CFAP161 DRICH1 SLC12A5 ALB GREB1 ST6GALNAC1 FGF18 AGAP2 PRR35 TEX9 C1orf185 GZMH CEND1 STEAP4 TRIM74 KCNJ15 ZSCAN4 PEAR1 SPEM1 FIBCD1 LCN1 DNAJC5B HTRA4 HSD11B1 NALCN CYP46A1 MMP23B RIMS1 RUBCN CPNE9 CEP152 SAXO5 SPNS2 SLC8A2 C6orf52 BCOR TRIML2 LRRN4 IL36B FGF8 SPAG17 AMY1A PPIL6 PLAAT5 NFATC2 SRCIN1 RUSC1 ELF3 ST8SIA6 KLRF1 LTB ZNF423 CFAP52 IL13 MTTP ATRNL1 ZNF707 GUCY2D TCP10L RIMS2 C6orf58 CHRM3 SERPINC1 LPL MYOM2 MYPN ZNF488 VXN STX3 TEX36 GUCY1A1 SELENBP1 SPTB PDLIM2 CIMIP2A TMEM239 PRSS35 DMBT1 C1orf141 ESRRB IL17D ESR2 ZNF695 MPZ KIRREL2 MYRF ZNF567 HRH4 GIPR ATP8A2 MANSC4 MYO1F MX2 ADAMTSL3 LEMD1 MYB FRZB GPR4 ALKAL2 MPP4 RPTN AMPD3 GTF2IRD2 GOPC KCNK4 PRPH ITGA9 NKAIN1 MAML3 DTX1 ZNF736 ADGRF5 TRIM9 REEP1 ZBTB42 ASB2 SPATA12 RHOV MT1H RAP1GAP MACROD2 ANKK1 CNGB1 TSPAN19 C1QTNF4 GRIN2A ITGA2B IL33 KRT33A DNAH9 ZNF525 BCL2A1 APOA1 STEAP1B ZNF705A DAPK2 PKNOX2 SGSM1 NLRC3 CHRNA7 ZFP2 CTRC FBP1 SPATA22 LRRIQ3 FLT4 DOCK2 LMO1 LGALS9C ENPP6 GABRB3 DGKI SMPD3 FAM25G RAB17 CRYM PLXDC1 FRMD4A LEF1 PON3 MGAM ABCA4 ABCB4 PXDNL RSAD2 FAAP20 PLD1 ATP13A4 MYOM3 IFI44L NTRK1 CHRNA9 GSTA2 PTPN20 TRPV3 C1orf159 AP3B2 RHBDL3 UGT1A6 AK9 MSTN FAM110D SCN5A MYO1A YPEL4 SCML2 GRK4 POTEJ RUMY2 PRTG DNAH6 LRRC43 CES3 CPSF4L EPB41L4A AHSG GRIN1 PSG9 PHYHIP CDKL1 DNAH11 CCDC68 GHRL ACSBG1 FBXL13 FAM124A NTNG1 ARHGAP19 BACH2 CD163L1 ITGB3BP INHBC DNAAF11 GPD1 ST8SIA4 ZG16B EFCAB5 USP50 ADORA1 ABCC11 GRM2 RGS9 AMY2A EFCAB6 FGF21 RIBC2 DLX1 PYGM NINJ2 CHADL HOPX VCAM1 NTM ABCA3 NELL2 BLNK ARHGDIG ULK4 ISL1 UBE2U CHI3L2 TMEM179 CAPN12 MGAT5B SHF ANKRD31 MYL2 COBLL1 NKD2 GP6 LAMB4 SLA2 DISP3 LRRIQ1 RENBP ECRG4 DYNLT2 DZANK1 ATP2A3 WDR97 MSI1 FAM13C SORBS2 BFSP1 PLBD1 TERB1 AMN ST8SIA1 RASA4B CCDC154 NETO1 AANAT UQCC6 KIAA1755 DMD PLEK BTG4 SH3GL2 CATSPER1 NOD2 CCDC158 ARHGAP9 PAX9 TRPA1 ABCA10 GABRR2 IFI16 SLC38A11 PGAM2 GRHL1 WNT4 CNGA3 KCNAB1 AXDND1 STAG3 NIBAN3 HAPLN2 CACNB4 KEL PLEKHB1 FGF1 DNAJC12
Column: ncomms7351-s4.xlsx-vHMEC_vs_fibr-Name

Genes (104): SIN3A ESR1 MAZ E2F6 RBBP5 STAT1 IRF4 STAT3 TFAP2C FOSL1 CEBPB RAD21 EZH2 BCL11A JUN TAF1 BCL3 JUND SPI1 TBL1XR1 EGR1 MXI1 GABPA ZNF217 RUNX3 BATF FOSL2 SMC3 FOXP2 ARID3A NFYB HNF4G SP1 PML MEF2A NFIC CEBPD ATF2 REST ELF1 FOXM1 NR3C1 CBX3 POLR2A RCOR1 CCNT2 CHD2 UBTF FOS FOXA1 YY1 WRNIP1 RFX5 ZBTB33 TEAD4 SMARCC1 ATF3 JUNB NFATC1 ETS1 TAL1 STAT5A MAX RXRA E2F1 FOXA2 GATA2 ZNF263 MBD4 GATA3 CTCF RELA MYBL2 MAFK ZBTB7A SMARCB1 MTA3 EBF1 HNF4A USF1 TCF3 E2F4 TCF12 BHLHE40 GTF2F1 ATF1 TCF7L2 CREB1 ZNF143 BRCA1 PAX5 TFAP2A USF2 MYC SRF TRIM28 GATA1 POU2F2 EP300 NR2F2 TBP IRF1 HDAC2 MAFF
Column: ncomms7351-s11.xlsx-TFs_both_August11_sorted_withRP-HUGO
Caption: Supplementary Data 10Transcription factors for which ENCODE ChIP-seq binding locations overlap significantly with UMR regions

Genes (105): BATF BHLHE40 PML POU2F2 CBX3 RELA NFATC1 TBP E2F6 ETS1 PAX5 STAT1 ATF2 ELF1 ATF1 MAX FOXA1 FOSL1 ZNF263 MXI1 EGR1 E2F1 SPI1 CCNT2 SMARCB1 NFIC FOSL2 MYBL2 JUN STAT5A E2F4 EBF1 MAFK RCOR1 TCF3 TAL1 TEAD4 EP300 PRKAR1B FOXM1 GATA1 NR2F2 TFAP2A USF2 FOS RAD21 TAF1 POLR2A CEBPB TRIM28 FOXP2 TFAP2C BCL3 RFX5 MAZ MAFF HNF4A GATA3 RXRA MTA3 NFYB CTCF SMARCC1 HDAC2 TCF12 REST MEF2A YY1 CREB1 ARID3A IRF4 GATA2 SMC3 ZNF217 NR3C1 SP1 RUNX3 HNF4G IRF1 EZH2 ZBTB33 JUND MYC GABPA FOXA2 TCF7L2 ESR1 JUNB BRCA1 SRF RBBP5 CHD2 ZNF143 UBTF WRNIP1 CEBPD MBD4 SIN3A ZBTB7A TBL1XR1 BCL11A USF1 GTF2F1 STAT3 ATF3
Column: ncomms7351-s11.xlsx-TFs_both_August11_sorted_withRP-Ensembl_Gene_ID
Caption: Supplementary Data 10Transcription factors for which ENCODE ChIP-seq binding locations overlap significantly with UMR regions

Paper: PMC4346612 (part 4 of 4)
